Paper: PMC5863537
Gene lists read by software from the paper's tables and supplementary files (Rummagene). Names were converted to human gene symbols, whatever the organism studied; row order is not kept.

Column: v1.xml-Table_2-Family
Genes (7): RECQL4, RECQL, RECQL5, RTEL1, ERCC2, DDX11, BLM

Column: v1.xml-Table_3-Fe_S_helicase
Genes (8): PCNA, DDX11, BRIP1, MLH1, ERCC2, BLM, RTEL1, FANCD2
